Paper: PMC7858171
Source: Rummagene, which extracts columns of genes from supplementary tables. Genes are given as human symbols even where the study used another organism, and not in the table's order.

Column: main.nxml--Parameters
Caption: significantly affected by HS treatment, whereas IQ supplementation did not attenuate their expression levels (**Table 4**)  Effects of IQ supplementation on the intestinal inflammatory factor mRNA expression levels of heat-stressed broiler chickens at slaughterControlTLR2TLR4IFN-γIL-1βIL-6TL1ANOX4iNOS
Genes (5): NOX4 TLR2 IL6 TNFSF15 TLR4
